Source: Rummagene, which extracts columns of genes from supplementary tables. Genes are given as human symbols even where the study used another organism, and not in the table's order.

Genes (24): ALPL AQP1 ARVCF B2M C7 CCL2 CD14 CD163 CD34 CD44 CDC73 EDIL3 FOSB HAND2 HAPLN1 MSX2 NT5E OSCAR RUNX2 SOCS3 TACC3 TGFB2 THY1 YWHAZ
Column: 41598_2022_Article_25567.nxml--Gene_symbol
Caption: which resulted in a list of four downregulated genes and seven upregulated genes (Table **3**)  Z-score of genes identified by next generation RNA sequencing with the strongest downregulated and upregulated genes in non-responding patients and their affiliation with either cytoskeleton arrangement and actin remodeling or influencing osteoblast/osteoclast activity or differentiationPatient ID #004HTONSLAQP1HAND2TACC3ARVCFGREB1LTGFB2EDIL3FOSBXISTNFKBIZHAPLN1BMPERFMO2SOCS3C7

Genes (15): AQP1 ARVCF BMPER C7 EDIL3 FMO2 FOSB GREB1L HAND2 HAPLN1 NFKBIZ SOCS3 TACC3 TGFB2 TONSL
Column: 41598_2022_Article_25567.nxml--Ensembl; 41598_2022_Article_25567.nxml--Symbol

Paper: PMC9751069
